Source: Rummagene, which extracts columns of genes from supplementary tables. Genes are given as human symbols even where the study used another organism, and not in the table's order.

Genes (10): AR, EGFR, ERBB2, ERCC1, MGMT, PGP, PTEN, RRM1, SPARC, TLE3
Column: mmc2.xlsx-Sheet1-Unnamed_1
Caption: Supplementary material

Paper: PMC6307536
